Paper: PMC7283012
Gene lists read by software from the paper's tables and supplementary files (Rummagene). Names were converted to human gene symbols, whatever the organism studied; row order is not kept.

Column: v1.xml-Table_2-Chrom
Genes (17): PIK3CD, TTC7A, COL7A1, IL10RB, DKC1, GUCY2C, XIAP, SLCO2A1, BTK, ARPC1B, MASP2, CYBB, FOXP3, LRBA, DOCK8, SH2D1A, STAT1

Column: v1.xml-Table_2-Gene
Genes (6): AR, HPS1, HSPA1L, ARPC1B, CTLA4, ALPI
